Paper: PMC11445034
Source: Rummagene, which extracts columns of genes from supplementary tables. Genes are given as human symbols even where the study used another organism, and not in the table's order.

Column: DataSheet1.docx-0-Marker
Genes (6): CD24, CD19, PTPRC, CD27, CD5, CD38
